Paper: PMC7803519
Gene lists read by software from the paper's tables and supplementary files (Rummagene). Names were converted to human gene symbols, whatever the organism studied; row order is not kept.

Column: aging-12-104131-s002.xlsx-survival-related_gene_in_KIR-Supplementary_Table_1_Survival-related_gene_in_KIR
Caption: The top 500 genes (**Supplementary Table 1**)
Genes (440): FREM2 ZCCHC12 SNAPC3 PHYH SLC35D2 TTC39B NOXA1 VWA8 PITX2 ZC3H7B SLC60A1 ACAA2 KLHL9 GRAMD1C TBC1D13 TJP2 TRIP4 SAMD5 SLC25A44 L2HGDH WDR72 KLHDC1 CLIC5 UNC13B METTL14 SLN BSPRY TMEM125 KL IMPA2 KLF10 KAT5 PKHD1 ASB17 KDELR3 RAB17 NFE2L3 SH3RF1 P3H1 CDC37L1 ERI2 GHR SPIN1 RNF152 ACAD8 CLCN5 KCTD16 RNF185 NCR3LG1 FAM120AOS ERBB2 COX18 ARHGAP24 TM7SF3 PABIR1 SLC6A19 IYD GRHPR LYRM9 FKBP10 MPHOSPH8 TFAP2A BUD31 C1S SLC6A13 SH3BGRL2 WWP1 ELP1 PRPF4 PI3 NME4 MYL5 TMEM82 ELOVL3 GIPC2 ZC3H14 EPS8 FRMPD2 C5orf46 SEPSECS PLEKHF2 ITPRID2 CDNF DUSP9 ASTN2 DNAJC25 PIGO ACADSB DYNLL2 HADH WDR20 ZBTB5 ACAT1 RNF19B DPP4 TTLL11 CDK2AP1 SOX6 ISCA1 HSD11B2 BPGM TRPM3 APOOL ZCCHC14 TMX2 SNX30 FRMD3 PPM1A LDHD PAFAH2 TMEM8B C1R CDK20 SLC35F5 KLHDC7A SLC5A1 SESTD1 TOB1 ZNF552 TBC1D14 MZT2A UNC5D DAB2IP UBXN10 ZNF658 RPS2 MSI2 PPP6C ZER1 SLC2A8 PGCKA1 MRPL49 ETFA MTFR1L SGCB LGALS3BP SUSD4 STOML2 FAM120A LRBA AOPEP EMCN KDF1 CLVS2 GLOD4 ZFP3 WDR31 DHRS12 TSPYL1 SGK1 MFN2 ZDHHC21 PDZK1 LMO7 SATB2 ZNF549 PRKCE SIRT5 HABP4 DCAF11 DMRTA1 ECI2 NECTIN3 CDKL2 FKBP11 SLC1A1 PEX19 SECISBP2 SLC22A13 SLC44A1 TRMT9B MRPL50 MICU2 XPA GLYATL1 TUBE1 CAAP1 MARVELD2 SLC13A1 MTHFR IRF6 IDNK KCNG1 NMRK1 NBEA NFX1 PPFIBP2 OVOL1 TMEM38B ZIC2 TAL2 VIL1 NEBL MROH8 VIPR1 AUH ECHDC3 MTARC2 ABCC4 LRRK2 RMDN3 MRPS18B PGAP4 MAST4 C16orf86 PAIP2B ARHGAP10 PEX3 TRAF6 ATP6V1G1 ZNF555 MTFMT DMGDH PTPN3 PODNL1 CTBP2 IBA57 STEAP3 SAMM50 ZNF165 LMBRD1 PACSIN2 MMUT IGDCC4 PTGR1 DNAJC16 SLC31A1 TRUB2 FBXL5 HIRA CBR4 VAPB GK PPP1R14B RBM47 TOX3 FANCC MAP7 AK3 AP3S2 DOCK8 APTX OCIAD1 TOPORS PDGFRL GJB1 MAT1A PFKM FBXO7 TINAG HELQ NAT8 DSEL TBC1D19 ADCY9 BBOX1 PMPCA TMEM184C HDHD3 CRAT MYO6 PLCL2 SMIM3 CRY2 SLC3A1 MEGF9 GCNT2 PTGFRN NPC1L1 HAO2 DENND1C AQP1 DLST SLC22A24 PDPK1 MRRF PRKD1 GLS2 TRMO TMEM245 DDX31 HACL2 CD164 ZNF433 STX17 NUMB CALCOCO1 PPP1R26 FBXO3 FAHD1 EIF4EBP1 OGDHL CIT ZNF426 ZNF124 RGP1 C4orf36 CDC42BPG BOLA3 OPA3 RUNDC1 BCL2L2 SECISBP2L ADH5 SMU1 JPH4 VPS37B TIMM10B MAPKAPK3 SOWAHB TREH PKP4 HSPA4L ENAM BAG1 C1orf210 CEACAM1 CHRM3 FBP1 HOMEZ IQSEC3 BDH2 HDHD2 FCN2 UBAP2 FUBP3 PDCD5 SPTLC3 CFAP47 SENP8 ZNG1A DHTKD1 CDS1 PLRG1 POC1B BKGD C10orf143 CIPC HSDL2 ZNF554 PRDX2 PPFIBP1 UFSP2 CYP27A1 CC2D2A EPB41L5 ACSS3 MICU1 DNAJC28 LRP2 VPS13A ALDH6A1 ELOVL7 NUDT17 PRORP CRYL1 DHDH NR3C2 SLC12A6 RETSAT ANK3 ZNF540 LRRC19 ETFBKMT DNASE1L3 SPRING1 CYS1 PAQR5 WFDC3 GNE UTP3 CDC14B MFHAS1 TNNT1 PRAME HSD17B8 NMNAT1 MTURN SLC25A4 TRIM13 TDRD7 DNAJC1 SUCLA2 SLC27A2 ANKS6 FLRT3 AMD1 NOAZFP G6PC1 UTP4 CILP2 TOM1L1 HOXA13 C9orf78 ZNF79 ALAD SDHB MYOT DPH6 ENPP5 EHHADH TNFRSF19 HIBCH STK32B CYP4V2 MYL3 PECR TMEM232 LIFR PTAR1 ZBTB34 NDRG2 ITPKA GFPT2 PDK2 RAB3IP TOLLIP MOB3B ACOX1 ALG2 ALDH8A1 CYP2J2 PANK1 F11 DENND4C SHISA9 ACO2 ZNRF3 FUT6 NAPEPLD MRPS2 SLC22A2 TTYH1 CNTNAP3B CPT2 SPATA18 MNX1 CLDN10 PTH1R ZNF189

Column: aging-12-104131-s002.xlsx-survival-related_gene_in_KIR-Unnamed_4
Caption: The top 500 genes (**Supplementary Table 1**)
Genes (434): SAMM50 FREM2 FBXL5 GNG7 KIAA1191 RGP1 PANK1 SLC25A4 HADH EVC FBXO34 SNX30 CREBRF ARHGAP10 RNF14 AFG3L2 EHHADH ALDH2 HIBCH EZR SAA2-SAA4 TTC33 OGDHL PAQR5 TPMT DNAAF19 TNFRSF10A CDS1 WDR31 HNMT NDFIP1 ZIC2 KL TMEM126B LRP2 TMBIM1 TRUB2 PHYHIPL AJAP1 SOWAHC SLC2A9 ENPP5 PLXNB3 CCDC121 DONSON G6PC1 PDZK1 TMEM38B CPEB4 RNF20 CHMP5 FUT6 C1orf210 KCNAB1 KIF3B AP5M1 PCGF5 SPATA18 GAREM1 GIPC2 TOLLIP MFAP1 F2RL1 EPB41L1 PRUNE2 PAFAH2 ZNF704 BKGD ENAM TCIRG1 NCR3LG1 ECHDC3 MOB3B CDC37L1 MRPL46 SH3RF1 DMRTA1 CHRM3 ABHD6 PRKD1 VPS4B TRPM3 PIGV SORBS2 LMBRD1 MYO6 KAT5 FBXO3 ADGRG1 NIPAL3 DLX4 DNASE1L3 PALS1 ATP6V1D LRRC28 KCNN4 ATP6V1A HACL2 WDR72 SASH1 TTC9 NBEA CX3CL1 SOX6 ESD CYP3A7 TCTA NBR1 ZNF658 MPP7 DHRS12 CCDC186 SELENOP HELQ LRBA PRKCE ZNF189 PLPP3 FCER1A PLCL2 TMEM170A MTURN KYAT3 CPLANE2 HS1BP3 CDHR4 CDKL2 IQGAP2 TOB2 MGAM ITPRID2 DCST2 WARS2 SWT1 SPACDR MRPS18B GLYATL1 PECR FBXO7 FRMD3 POLR1E SGMS1 MAPK8IP1 SLC27A2 SPTBN1 SNX4 TRMO MAT2B GJB1 TMT1A UGT2B7 ASIC3 MRPL49 DOCK8 IGF1R DDAH1 ZNF14 NFU1 KCNJ15 DAB2IP DNAJB14 PAIP2B SH3YL1 AMD1 ATP6V1C2 VWA8 FCHO2 KIAA0825 PLS1 DYNLL2 RMDN3 AKTIP MAP7 AKR1B10 PTPRB NDUFB6 MIA2 KLF9 CRIM1 OTUD7A TRPV3 IDNK OTX1 CDC14B GLUD2 ECI2 MINDY1 IL20RB AUH AQP1 FNIP2 PCCA TMEM150C SDHB TNIP1 METTL24 COMMD3-BMI1 CUBN GPD1L BCL2 FIS1 GALK2 MED7 HYAL1 FITM2 CEACAM1 RORA DCAF11 SNX2 SLC16A4 SMIM19 ITPKA TSPYL1 OGDH NECTIN3 HSD17B8 CCNDBP1 MYL3 RIT1 RBM47 RNF185 SDHD ITM2B KIF13B TJP2 TRAF6 KBTBD4 KIAA1671 TACC1 TAL2 SLC22A4 AMOT HLF FBF1 ZXDA DCTN6 SLC60A1 NR3C2 IMPA2 CNNM3 WFDC10B ACAA2 DUSP11 HERPUD1 BSPRY ACOX1 ZC3H12C MRPS2 ITIH4 SLC44A1 A1CF ZNF821 SHLD2 LYRM7 COL4A4 DMRT3 TPRG1L RASEF SIK2 SAA1 QTGAL FAM13B PIAS1 SLC1A1 SEC24B BPNT1 GPR160 LDAH SLC45A4 EPB41L5 USP27X FAHD1 HSPA4L SAA2 FMO1 PRKAA2 MOCS2 ATXN7L3B NUDT12 AGPAT5 SLC16A12 ACADM SYNJ2BP NTN4 HSDL2 ADH5 SH3BGRL2 TLN2 EMX2 BAG1 PGAP4 CLTRN ACAT1 RETSAT PELI2 DPP4 UGT2A3 GBA3 CRAT ALAD SENP8 HADHB ITGA6 EIF4EBP2 CRHBP ERLIN2 PLEKHF2 SUCLA2 SLC3A1 SALL1 TLR3 ADCY9 NMNAT1 RUNDC3B DHFR2 ABCB7 PCBP1 AR CRYL1 PDGFRL TMEM232 APOOL LMTK2 DMXL1 GRAMD1C ATP11A INIP MMUT TMEM59 ANK3 NEBL SLC4A4 CRYZ RAB3IP FZD1 DENND1C DBT CALCRL RMND5A CRPPA IFT54 PURA IRF2BP2 SESTD1 ELOVL7 ZNF366 VRK3 ATXN1L TMEM125 IGBP1 ZNF583 RBM43 SGCB SERINC1 ACBD5 COL7A1 POC1B UNC119B SIRT3 TDRD7 TEK LRRC19 NDFIP2 CNPPD1 STK32B NCOA7 CILP FLRT3 PHOSPHO2 SLC7A5 FAM120A MRPL50 SCP2 ACADSB STOML2 NCOA4 PEX3 KCNK5 LIFR BBOX1 RMDN2 CRB3 FBXO21 TBL1X HABP4 ETFBKMT TOMM20 IRF6 RETREG2 CLCN5 TNFRSF19 ASTN2 CPT2 SMU1 LAMTOR3 RAB21 ERBB2 KHDRBS3 STX7 CHTF8 FHIP1A RMND5B ATP5F1A PEX19 PITX1 SLC10A2 ARMH1 UFSP2 ALDH6A1 NSA2 DHX40 TMEM25 ANXA8 ATP6V1G1 L2HGDH STX3 ATP6V1E1 AKAP6 COL22A1 CYP3A4 SOWAHB GATM GPR78 SLC25A42 EMCN TMEM82 EBAG9 LDAF1 DMGDH CLDN10 ZNF549 SLC40A1 LNX2 HBP1
